Paper: PMC12230353
Source: Rummagene, which extracts columns of genes from supplementary tables. Genes are given as human symbols even where the study used another organism, and not in the table's order.

Column: JEV2-14-e70119-s002.xlsx-Supplementary_Table_7-Supplementary_Table_7_DE_genes_between_LEV-_and_DPBS-treated_KGN_cells; JEV2-14-e70119-s002.xlsx-Supplementary_Table_7-Unnamed_1
Genes (5): CCBE1, VCAM1, C1S, KIRREL3, SOD2

Column: JEV2-14-e70119-s002.xlsx-Supplementary_Table_8-Supplementary_Table_8_DE_genes_between_SEV-_and_DPBS-treated_KGN_cells
Genes (1540): TPD52, AGPAT4, PARP4, BCL2L11, ATP6V0A2, E2F1, BRIP1, FLOT1, RGS5, TIMP1, AKT3, KCTD10, VAPA, DDX21, CTDNEP1, ARPC2, CSF1R, ISCU, UBE2L6, WSB2, MYL12B, UBA2, ARRB1, TMEM164, TNFRSF1A, NID2, ZNF688, COL4A1, COL4A4, LRRFIP1, KCNK12, CAV2, ZNF655, SEMA3B, DLGAP4, CLDN1, BRCA1, NEDD9, ABCE1, SLC8A1, FBLIM1, WWC1, IWS1, ITGA5, CSGALNACT1, HIF1AN, PDE4B, TENT5A, CCDC9B, ABCB9, EIF3L, COL17A1, ITPR2, HLA-DRB1, KLHL42, TPD52L1, VLDLR, PKD2, WWP1, PLEKHA4, NR4A2, RASD2, ROR1, GARRE1, MINAR1, HMGCS1, PPP1R15A, ZYX, FANCL, LAMA4, RBMS2, ZHX3, MBTPS1, QARS1, SCML1, ACTN1, FGF2, IGSF10, NAA15, CDC42EP3, SLC25A4, SLC2A1, BEND6, MRPL34, HTR1D, FDFT1, FLNA, PRDX6, KDM6B, HDAC9, IRF2BPL, COL3A1, ALCAM, PKP2, LY6E, HSPB7, GFRA1, FOSL2, PAIP2, PLXNA2, TGM2, IL32, ACTR3, HUNK, FUT8, CEMIP2, ZMYM3, UPP1, FANCI, AACS, ANKRD6, ATP10D, PLCXD3, ABRAXAS1, ASAP3, PINK1, ERBIN, ARNT2, IRF2, HBEGF, OPA1, RHOU, UTP25, ELK1, MMP16, DACT1, SPDL1, DIRAS3, MMP14, SH3BGRL3, PTGR1, PTTG1, AGFG1, PAPSS2, PLCB4, CPT1A, THRA, GEM, RAD51D, FHIP2A, MAP3K20, SCAND1, UBE2E3, NETO2, LRP12, MCM5, ENC1, MGLL, TRIB2, DCAF11, CHAC1, DSP, BTN3A2, NTN4, NR2F2, SLIT2, SLC2A12, HHIPL1, GFPT2, DKK1, RNF144B, SEMA6D, RAI14, ELP1, RAB27B, PDE7B, CERS5, SLC1A4, PRRX1, ZSWIM5, C1S, FN1, COL4A2, FZD1, HUWE1, LGALS3, SLC25A40, GLIPR1, GATA4, PAK3, RPL18A, UHMK1, MYL9, DCBLD1, SNX24, PDGFC, ZNHIT6, SMURF2, FMNL2, WDR3, RUNX1T1, GLRB, SLC22A23, AJUBA, GPR176, FABP3, TBC1D1, EGFR, PAWR, ANKH, GREM1, RFC3, MLF2, ADAMTS15, FGD4, FNDC4, RLF, CACNA1G, ASAP1, FAM53B, LASP1, LMO7, VPS37B, PEA15, CYB561D1, FDPS, AMOTL2, SLC44A2, PARP9, HBP1, CASTOR2, NOLC1, CASP2, ARHGAP23, MAML3, TSPAN18, PIK3CG, FRMD4A, DAAM2, USP10, RIC1, CHN2, RAC2, UBE2O, ROCK2, SLC9A1, BRCA2, LAMB3, CPED1, KCNQ5, G0S2, ACTG1, MID1IP1, FMN2, CDK6, MAP3K12, GBP2, SDCBP, KNOP1, MTUS1, ALDH1B1, DUSP3, RABGGTB, UGDH, ABCA8, ALDH2, ZMIZ1, GPD2, FAM111B, OSBPL1A, CPA4, SLC7A1, PDE1C, WDR91, IPO7, GNL1, HEG1, TNFSF10, BAALC, LYPD1, PXDC1, PGRMC2, EXOC5, CADM1, HES1, WWTR1, CAPN5, TSPAN17, BRD8, SORBS1, APLN, COL5A2, RBPJ, SNX9, FTH1, TNS1, LDLR, MXD4, TTC32, DDAH1, AVEN, MYO6, TKT, FOXO3, ZNF740, PRNP, PTTG1IP, NBR1, MYO1C, PPP3R1, FBN1, CLCN3, ATP2C1, AOX1, CD274, APLP2, GBE1, MKS1, TCP11L2, TSC22D1, NKX3-1, APOOL, PHLDA1, FLNC, KLF11, GOLGA4, IKZF4, FNIP2, ACO1, PVR, SSH1, AUTS2, ODC1, KIF13B, PRKCSH, ZNF227, COL18A1, TOB2, CREB3L2, TNFAIP6, TM4SF1, UBASH3B, PDK4, CBLL1, HDAC5, MELK, NCAM1, HDAC7, RAD18, PLXND1, DONSON, TAB3, ABL2, FST, TECR, SH3RF1, MYC, FAT3, PIH1D1, LOX, BCL3, TSPYL4, MAOB, LRRC8A, TLN1, NAP1L1, ACOX1, CRIM1, SDF4, RFLNB, MDGA1, MYH15, SCN8A, KIF23, AGO1, GALNT1, SCD, AKR1C3, FOXN2, ARHGAP26, FAM3C, ARHGAP1, INAFM2, CMKLR2, BNIP3L, MAFF, SLC4A7, IL1R1, ADAMTS1, ACTN4, CCNB2, BCL2L1, MAPKAPK3, NFATC2, NMT2, CDCA4, KRT86, RNF145, COL8A1, CITED2, CDH2, SYNJ2, EFNB1, PTPRB, PAPPA, KAZALD1, SH3PXD2A, PDGFB, PDE4D, BNIP3, SOX12, RREB1, DUSP1, CREB5, CMIP, MAL2, IFITM1, ARAP2, PRKAA2, OSBPL6, SCN9A, RGP1, HSPD1, TAF6L, CEP78, SEMA6B, RPS6KA2, DALRD3, SLC7A5, SMOX, NOTCH2, AGPAT1, VGLL3, AFAP1L1, RRM1, CCN3, PDCD6IP, NRBP1, IFITM2, ARPC5, MOK, KHDRBS3, STIM1, SIPA1L1, ARL4A, USP5, MVD, CNST, PGPEP1, STEAP3, ASAP2, TMX4, MAFK, CLMP, BCL6, CEMIP, HMGN2, BARD1, INO80C, HSPB3, TMUB2, KLF6, SPARC, MGAT5, CDH11, SCG2, WDR1, QSER1, CHST1, PLK2, NCALD, PHACTR2, KRT18, SNCAIP, DAB2, C6orf89, HLA-E, SLC35F5, TMEM140, ETS1, PLK4, SSR3, CCND1, CLGN, DCBLD2, C12orf75, CAP2, RBBP8, CSRP2, RBM24, COL6A3, BCL9, NOX4, LAMC2, CENPU, FIGNL1, PARP14, PDLIM5, ZDHHC2, PRAG1, MYO1E, PTPN21, UGCG, ZMAT1, PCDH10, TMBIM6, XYLT1, GLG1, CACNA2D3, KCNJ2, GARS1, LAMB1, ANO6, NUP153, EBPL, ENOX2, TSPAN8, INHBB, STK38, HACD1, GLI1, TRAM1, HTR7, ZNF703, NTRK3, HIVEP2, GAS6, UNC5C, SLC38A1, PRR16, SELPLG, C1RL, RAB32, WDFY1, CCSER2, YTHDF3, MICU3, CPEB4, ANLN, LUZP2, CCDC34, SEMA7A, GNA13, ZNF385D, MBD4, PORCN, PGK1, CEBPD, RNF138, OXSR1, POLQ, LLGL2, LPCAT1, CD44, RTL9, SETD1B, NEXN, ATRNL1, CTDSPL2, CHD3, FAXDC2, PAQR5, IDI1, TMEM205, RIMS1, NOP53, MEX3B, SH2D5, SMIM14, SUCNR1, MLEC, DUSP14, SDC4, SGMS2, NXN, DTWD2, UBFD1, IFFO1, VEGFC, DOCK2, TCAF1, H2AC6, GALNT3, COL21A1, MATCAP1, TGFBI, SLC43A3, CALM2, AKR1C1, MMAB, DNA2, LONRF2, MCM2, CNIH3, HLA-DMB, ARHGEF6, PAICS, CYCS, PPP1R12A, MILR1, TNFRSF21, PITPNM2, ENG, FSTL3, IP6K2, CERS6, BCL2, ANKRD1, ACSS1, DTL, FHL2, KIF2A, SUPT16H, IQCE, POLR1E, TPM1, F3, SLC38A4, MAP1A, SYNCRIP, IFT57, DPM3, E2F7, PRSS23, INSIG1, PIK3C2B, MTHFD2, SYDE2, IARS1, TMEM158, MGP, POLK, TMEM209, MADD, LPCAT3, OPHN1, KBTBD11, IFI44L, SMC5, POLR2A, KLHL3, CCN1, GTF2F1, UBR7, SF3A1, MARCHF3, KLF10, CD74, LIMS1, CTSA, TRIO, ADRA1D, ANK3, PLOD2, SLC37A2, LGALS3BP, PPARA, BLVRB, ATAD2, MYRF, GOLM1, TFEB, TMEM115, MAST2, EPSTI1, ATXN10, HFE, PIERCE1, ATP1A1, SYDE1, NCOA3, JUN, UBE2H, LATS2, HLA-DMA, DLGAP1, COL27A1, SGK1, DAP, TMEM255B, ZKSCAN1, MYOF, STK16, ELOVL5, RAP1B, PPP1R13L, FOXD1, FERMT2, SEMA5A, RANBP3L, KCNH1, DPYSL3, PXDN, GLT8D2, ASPH, REPIN1, LHFPL6, SPATA20, ELOB, JADE1, MYRIP, CFI, TANC2, DDR1, MLLT3, MB21D2, MED13L, SLC3A2, NREP, SPRY1, CHST2, CLSTN3, APBA1, ZNF148, CHML, APOBEC3C, PTGER3, HOOK3, CXXC4, LIPC, MAP2K6, CES2, CRTAP, PDE5A, MSI2, NINJ1, DIAPH3, SLC12A8, TMEM131L, SUOX, DUSP8, ACAT2, SPP1, KCNE4, SMAD6, TMEM123, ADRB2, HACD2, MACF1, SLF1, KCNK3, RAPH1, MCM3, SYNPO, BDNF, UBXN1, LRPPRC, CAST, BTAF1, PIK3R3, KRT80, ANAPC11, MCM6, NRG1, CDC42EP4, PLEKHA2, PRKAR1A, POLR1G, KLF2, PRR14, NRXN3, EFNB2, ITGB5, KRT81, FZD6, SLC2A3, IPO13, JPH2, WNT5B, CALB2, MBNL3, ZBTB18, MBOAT7, OSTM1, FRS2, B3GNT2, UBA6, TSHZ1, OXTR, SYNPO2, TLR1, FLNB, FAM111A, MATN2, EPHX1, DEXI, DDIT4, FOXL2NB, VASH1, PNPLA6, RIF1, CCDC86, AKR1B10, DHCR24, BHLHE41, COBLL1, TSEN15, ST3GAL6, TGFB1, TPST1, GRIP1, VSIR, PIP5K1A, TMOD1, MEGF8, WIPF3, NUP58, SLC2A5, ABHD17C, TET2, CNN1, NDUFAF7, GIT2, PITX1, MYL12A, FBXL14, POLL, SMCHD1, GSR, NEDD4, OGFRL1, TMEM229B, GANC, ANXA6, LHFPL2, FAM117B, DAPK1, BMERB1, CHAF1A, PRKACA, P4HA3, GADD45A, PCBD2, AOPEP, PRMT2IP, SMIM3, GADD45B, CHD6, GLO1, OAS2, RGS4, LRCH1, ACTR2, CEP192, NEDD1, TIPE1, NHSL3, CLDN2, KCNB1, SERTAD2, TMOD2, PNP, ST3GAL4, CAMK2N1, CALHM2, ABCD1, IPO5, REEP4, RAB3B, TNIK, MSN, BLTP3A, PRIM2, CYFIP2, ANK1, NUDCD1, CAPN2, APOL1, TSPAN9, PRUNE2, ST3GAL3, CYP26B1, COL12A1, SESN3, ACADM, NANOS1, ID3, FOXL2, PITPNB, VKORC1L1, TMEM179B, TMEM97, HPS5, ARFGEF3, PSAP, HEXIM1, CAVIN2, ABCA3, ZBTB10, BTD, LRRN1, DPYSL2, CDC6, COX8A, SUMF2, KLF5, CSRP1, PCBD1, PSAT1, SGCD, PCGF5, LRRTM2, STXBP6, POR, TENM3, MVP, MIMS1, TRIM33, ITGA4, RIN2, SELENOW, TP53BP1, CLIP4, PPP1R12B, KCNC4, SHROOM3, KPNA6, CTDSP2, SSTR1, ARHGAP20, NRP2, RAD51, ARL4C, GALNT10, RLIG1, GIGYF1, HELZ2, FEN1, OSBPL10, SNX18, ADGRG1, PTHLH, AP1M2, STK39, CCN2, SLC20A2, BCAT1, TRIM69, NLRP1, ANGPT1, RGMB, EMP1, PROX1, ZNF462, DOCK5, DLGAP5, EZR, ITGA1, SLC14A1, ITM2C, IRAG1, AKNA, IQGAP2, PSD3, CTNNAL1, POMGNT2, LRRC17, BTN3A1, S100A16, EXO1, TPM4, NEGR1, NIPSNAP3A, USP53, LAPTM4A, STAR, ADAMTSL1, KDELR1, ACTB, MAVS, PMP22, LPP, YARS1, SEMA4B, BRD3, DIXDC1, SYNC, FGF5, IFT27, KAZN, CDK2AP2, MEST, ZNF275, VPS13A, TCF19, XPR1, XRCC2, IFI16, MYBL2, TRAM2, MAPK8, DPAGT1, KPNB1, ANXA3, NT5C2, SCARF2, RFTN2, DBP, SLC12A4, ZSWIM1, MKNK2, KCNG1, SRGAP3, BLM, SLC16A7, TPST2, G6PD, GLA, TFDP2, NRP1, EMP3, RIN3, SCAMP3, ABCA6, NEK11, SAMD12, SERPINA5, G3BP1, ILK, IQCJ-SCHIP1, TUBB6, MGARP, FAABTP, GULP1, XPO6, TSEN54, THBS1, LDB3, FAT1, BUB3, FARP1, TBC1D2, TNFRSF11B, CASZ1, PDK2, URB1, GLRX, RFX5, NUP155, PDZRN3, PLEKHG4, ARHGEF28, NGF, SATB1, PICALM, AZIN1, METTL26, PPL, CDCA7L, AGO2, RNF152, MTCL1, KRT7, LRATD2, BTF3L4, TMEM154, SASH1, SMAD3, TPD52L2, CD58, RMI1, CTBP2, SHOC2, EHD1, TCF7L2, WLS, KIF20A, CALD1, C2orf69, STC2, PIGP, ZC3HAV1L, PRKAA1, WDR5B, FRAT1, NMU, WWC2, RIPOR1, VCL, CPPED1, KIFC3, MMS22L, TPCN1, ADAM10, TTF2, DEK, TUFT1, CYP2U1, GRAMD1B, PDK1, SVIL, RTKN, RBPMS, PDP1, EXT1, IL13RA1, CHAF1B, GIMAP2, RERG, SLC43A2, TOB1, WDR43, PBX1, BAHCC1, COL14A1, CD2AP, SCNN1A, B4GALT5, WDR76, SUN1, NUAK1, VMP1, DDIT4L, TAF8, WHRN, SLC35F6, PTPRS, PIK3C2A, LDB2, SAMD4A, NCR3LG1, CEP170, FTL, PARVA, SERINC5, ARHGAP29, TMEM47, CBX5, SRSF1, RNF115, EPAS1, FCMR, KRT19, TBC1D4, ST6GALNAC5, COLQ, NDST3, PKM, TRAF5, S100A3, SQLE, PLCD4, PLS3, TARBP2, TGFBR2, MRAS, STARD4, TRPS1, PRICKLE1, ANPEP, FRY, CENPK, MBOAT2, PODXL, DNAJB4, KIAA0930, GAD1, EPB41L1, KCTD20, HELLS, PPP1R9B, CYTH3, CYP19A1, KRT34, ABCA9, ANKRD13A, IGFBP5, FBXL19, MARVELD2, PCOLCE, MARF1, RRM2, VIT, ACIN1, CNN2, LACTB, NR0B1, PALLD, TRIM24, ATL3, ATRAID, CCDC88B, MYEF2, ARHGEF17, SLC6A6, PBXIP1, GPS2, MYH9, GPT2, LAMC1, PRR15, SLC20A1, NECTIN1, TCEA2, LBH, LCP1, MCC, GPC6, IGFBP3, SEMA3D, KLC4, LPIN2, SCAI, HMGA1, ABLIM3, FIGN, ISG15, PLAU, SYTL2, CYB5B, SSR2, BAG1, SNX21, LAMA1, SERTAD4, CDK2, GJC1, S100A6, NDST1, SNTB1, TNFRSF12A, KNTC1, UBE2E2, SPMIP1, SLC44A1, CRYAB, AMZ1, MCRIP2, SREBF1, MYADM, SH3BGRL, HMCN1, ZNF436, THBS2, SUFU, RAP2B, TAGLN, TSC22D2, SLC46A3, BACH1, ELL2, BAZ1A, TENM2, UTRN, TNFRSF11A, PRKAG2, TPM2, VWA5A, ITGB3, GALNT2, OSR1, FRMD6, TXNDC15, KIRREL3, DIAPH2, RFTN1, DCK, TXNRD1, EVA1A, EHD4, PM20D2, DERA, LIMS2, NNMT, SPTLC3, SACS, HSPB1, VASP, LSS, SLC7A11, SAPCD2, CAMKK1, PLXNA4, LXN, POLE, TRA2B, TMT1A, PDIA5, PHF21A, ACSS3, PSME4, FOSL1, SRPX, DMD, EPG5, NIN, FBXL20, RSU1, KCTD12, PLBD2, TENT4B, WDR75, CCDC50, UAP1, PSG5, RAPGEF4, SMC6, DMBT1, PPM1H, UNC13D, ITGA2, SARS1, LOC122539214, ENO2, CRYBG1, TGFB2, ANXA5, FADS3, PABIR2, S100A13, ARHGEF3, GALNT14, CCP110, NEK7, MYLK, PDLIM7, KIFAP3, MALT1, JADE2, PDGFRA, LOXL2, DGCR8, CEBPB, CDON, C7, NFIB, VEZT, DHCR7, ANTXR1, RC3H2, FSTL1, MAPRE1, HIPK2, CYB5D2, BAG2, ID2, LNPK, RAB11FIP1, AFAP1, PGM2, COTL1, STIM2, RBMS3, GASK1B, NABP1, POSTN, ITGB8, ID4, MARCHF4, LLGL1, L3MBTL3, CTPS1, SC5D, AKR1B1, SELENOH, PHTF2, RXRA, RERE, HABP4, ARRDC3, GNB4, PCDH18, SERPINE1, IRS1, TAPBP, ACTA2, TM9SF2, IFT172, TLCD3A, RALGDS, SDC3, CCDC102B, PALMD, SEPTIN11, TMEM129, LMOD1, DICER1, PCNA, CSF1, ZCCHC24, ATP2B4, JUNB, SH3RF3, SLC7A8, CFL2, TMEM50A, NOSIP, FGF1, PLIN3, TNIP1, RAB23, DDIAS, CISD2, CCBE1, MTMR2, C1orf198, SOCS4, TNC, GPR107, ZSCAN30, CAVIN1, SPTB, SLC15A4, ZNF589, CDV3, MAGI1, CCDC15, BDKRB1, CAP1, CTSL, MICAL2, HPCAL1, SMCR8, BIN1, MIA3, RCAN1, CNN3, ABCA1, ZNF367, PPFIA4, CEP41, SPECC1, EXOSC9, RNF24, HYCC1, CCNB1, CBX6, AGK, WTIP, C15orf40, ACSL4, DLG1, CORO1C, SLC6A9, CDCA7, TLR6, TFPI, ECE1, KCNAB2, MYBL1, ZNF510, MANBA, NLGN2, RAF1, TLE3, PRKD1, HSPA8, MASTL, CARD6, MSMO1, S100A2, DUSP4, SH3RF2, YWHAH, MFSD2A, LRRC2, EML1, GRIK2, KATNAL1, NR1D1, AMIGO2, ARID5B, ROBO1, PHLDB2, ARHGAP22, METAP1, ATXN3, SORT1, IQSEC2, MCM10, HK2, FKBP5, HMOX2, CCDC112, PCLO, SDC2, SH2D4A, ADAMTS6, RAB31, HSD17B12, PDCD1LG2, SAMD11, NUMA1, STAT3, TLL1, ATP8B1, FBXO5, ITGAV, ITFG1, MNT, DOCK9, PTAR1, RNF11, PCDH7, PEAR1, SUSD5, FCGRT, CIITA, AK4, NAV3, ERRFI1, MEF2A, NQO1, CCNE2, PAG1, SYT12, CCDC14, RAB13, C1QTNF6, GSE1, FANCA, PALM2AKAP2, PFKP, GRAMD2B, PAPPA2, UCK2, PECAM1, EBP, KLHL4, KIF5B, CRISPLD2, HMGCR, EFL1, TRPV2, DSTN, S100A4, ZFP36L1, CCNH, UGP2, H6PD, AGBL5, HLA-DRA, NADK2, MTHFR, JPT2, MSRB3, GPRC5B, IRF7, SCAF11, CDC20, ERCC2, LARS1, CCDC68, CSPG4, NAA50, WNT5A, NCSTN, GAP43, BIRC5, PDGFA

Column: JEV2-14-e70119-s002.xlsx-Supplementary_Table_8-Unnamed_1
Genes (1540): LAMA1, LLGL2, BDKRB1, JUN, KRT81, FBXO5, APBA1, SELENOH, MSI2, NEXN, FLNC, KAZN, FOXL2, CHAF1A, MICU3, RAB11FIP1, LDLR, SYTL2, FSTL3, MYH15, MYRIP, LCP1, MYO1C, RAD51, ACTN1, TCP11L2, HELZ2, LPCAT1, PKM, REEP4, TRIB2, RAB23, ROCK2, GLO1, ATP10D, MCRIP2, EBP, STK16, METAP1, TUBB6, CADM1, PALLD, UBE2O, NUP155, AVEN, SERTAD2, COL4A2, RNF152, SMC5, PNP, KLHL42, IQCJ-SCHIP1, THBS2, FTH1, CCDC34, PLXNA4, RAPGEF4, INAFM2, AKR1C1, SUFU, HSPB1, OSR1, ANGPT1, TRAF5, AMIGO2, MYL9, RREB1, SCG2, SLC2A5, DLG1, MCM3, PBXIP1, LHFPL2, PPP1R9B, ENC1, IFI16, APOL1, TENM2, TCAF1, NOX4, RCAN1, LONRF2, GPD2, JADE1, EPG5, SEMA5A, PDE5A, TXNRD1, OSBPL6, ASAP2, IFT172, CERS5, CDON, UHMK1, BCL2L1, TMEM154, AGO1, CAPN2, FEN1, ATP2B4, BNIP3L, EXOSC9, CBX6, SCAND1, FERMT2, GAD1, UCK2, SARS1, MKS1, TET2, CCP110, CSRP1, IQCE, ATL3, SYNC, FOXO3, CYP26B1, MTHFR, KCTD10, TAB3, SUMF2, UPP1, CHN2, BCAT1, AOX1, THBS1, PHLDA1, MAPRE1, SLC35F5, SEMA3B, RABGGTB, LIMS2, ATAD2, CALM2, ARFGEF3, VASP, LATS2, SQLE, TSPAN9, AFAP1L1, CCDC9B, SERTAD4, RGS4, PCDH10, AJUBA, ITPR2, XYLT1, ACTR3, SH3BGRL3, SPATA20, SPTB, TKT, ITGA5, PRKAR1A, DBP, TENM3, ANK1, MAPKAPK3, MYEF2, PDGFRA, RTKN, SH2D5, AMZ1, SSR3, HBEGF, CITED2, ZHX3, FKBP5, FTL, EGFR, CASTOR2, MEGF8, BCL2L11, PRKCSH, CCDC14, TSC22D1, PCGF5, AKR1C3, ZMIZ1, SNX18, PDZRN3, LRCH1, NR2F2, SYNPO, CPED1, RXRA, DIAPH2, BRD8, SYNJ2, SH3RF3, SIPA1L1, SCD, MAP3K12, PDE1C, LOXL2, VCL, CAP1, ZNF275, NLRP1, REPIN1, RNF115, PAQR5, DUSP8, EFNB2, NEDD1, FGD4, SCML1, RLF, SNTB1, SLC35F6, NFIB, ATRNL1, APLP2, MOK, MAL2, MID1IP1, TRPV2, PHTF2, PMP22, ERCC2, CSGALNACT1, ARPC2, IGSF10, NR4A2, G3BP1, TMEM115, MB21D2, PIP5K1A, NIN, TCEA2, NECTIN1, AGBL5, NCSTN, LYPD1, ADAMTS6, LXN, BLM, SMCHD1, CDK2AP2, LRPPRC, UBA6, TCF19, ABCA9, NAV3, RAD51D, NEGR1, HLA-DMA, ZDHHC2, G6PD, WDR91, ACIN1, DCAF11, TMEM205, KDELR1, ITGA1, TMBIM6, BAG1, DERA, SLC6A6, LAMB3, MRPL34, ENG, GAP43, ABCA8, GLIPR1, PDLIM5, RNF145, SAMD11, TMUB2, MAP3K20, GALNT10, HOOK3, TRPS1, NRG1, MARCHF3, COL5A2, TMEM129, GFPT2, DGCR8, STK39, SYT12, CDK6, ARHGEF17, MAFK, VLDLR, IFFO1, SOX12, PDP1, ARHGEF3, AGPAT4, COL4A4, ITM2C, BTN3A2, SLC38A1, CSF1, HABP4, SSR2, NDST1, ISG15, MAGI1, AFAP1, P4HA3, CHST1, SACS, ITGB3, TPCN1, ENO2, NUP58, NRP1, VASH1, ZBTB10, PCDH7, G0S2, IFT27, HLA-DMB, BACH1, TRA2B, CCDC112, ACOX1, GPR107, CTDSPL2, SLC6A9, C1S, NFATC2, SCAI, SLC46A3, ABCA6, DCBLD1, TMEM164, ZCCHC24, COL4A1, POLQ, IL1R1, LACTB, UBE2H, FDPS, CCDC68, TMX4, PRKAA2, ASAP1, ST3GAL3, TLR1, DTL, PROX1, TNIP1, MYADM, TANC2, CCNH, TENT4B, UNC5C, ABCD1, NEDD9, CNN1, IQSEC2, AACS, SYNPO2, SH3RF1, KLHL4, LRRFIP1, PPP1R12B, RBPMS, IWS1, FHIP2A, COLQ, HSD17B12, TMEM140, KLHL3, RALGDS, LAMC2, NUDCD1, RUNX1T1, ATXN3, TLN1, SCAF11, PAPPA2, KLF5, ROR1, FGF1, RAB13, PRR15, TMEM131L, CYB5D2, SLF1, RRM2, BRCA1, ID2, VSIR, AKR1B1, PITPNB, TNC, ANKRD13A, PAWR, HIVEP2, CD58, SLC16A7, SGCD, LY6E, CPA4, GPRC5B, CACNA1G, ZC3HAV1L, DICER1, SLC8A1, ZNF367, WWC2, ATXN10, MBTPS1, USP53, ANO6, PLCXD3, PDCD1LG2, MYBL2, RGP1, PTAR1, EVA1A, FBLIM1, ABCA3, PTPN21, SUN1, IDI1, KATNAL1, EFNB1, PTTG1IP, RAPH1, PRRX1, PRSS23, EPHX1, SEPTIN11, MYBL1, RNF24, FAXDC2, KDM6B, ANKH, TRIO, SVIL, ALCAM, NMU, TAF6L, RAI14, PITPNM2, MARCHF4, DAPK1, NRP2, ERRFI1, WWTR1, KCNJ2, WDR3, SYDE2, E2F7, FBXL14, LRP12, ARHGEF28, BRIP1, LRRC17, NAA50, SLC37A2, SAMD12, ACTR2, HMGN2, HPCAL1, NOTCH2, FNIP2, TBC1D4, NEK11, EXT1, PDK2, UBXN1, MVD, FBN1, NETO2, QSER1, FN1, TSEN15, CRIM1, SCN8A, PRKD1, GLG1, GANC, DDIAS, PTTG1, SMIM3, RANBP3L, CCDC50, PLIN3, SPECC1, PM20D2, IFITM2, MRAS, LPIN2, CHD3, MYRF, PGM2, RFTN2, MEST, MKNK2, GBP2, SLC12A8, SORBS1, MLF2, LRATD2, FANCI, HEXIM1, BAZ1A, MYLK, EHD4, CARD6, CAVIN1, MSMO1, LAMB1, PITX1, NUP153, CERS6, INHBB, MYO6, PABIR2, VMP1, WDR76, SSH1, NUMA1, CDH11, RNF144B, ANXA6, CLSTN3, PIK3C2A, MCM10, RAF1, ELK1, PTHLH, CDC42EP3, FNDC4, WDFY1, TLR6, BAALC, TRIM69, CFL2, PRR14, PINK1, MLLT3, CDC20, PBX1, TNFRSF12A, STIM1, STAT3, NR0B1, ELOB, CCN2, MACF1, H6PD, MGLL, DDX21, UBE2E3, SDC2, SETD1B, LAMC1, UAP1, TSEN54, RFX5, ELL2, FOSL2, HSPB3, CDK2, KCTD12, DUSP14, MAML3, MIA3, TSPAN18, BCL2, SLC7A5, PSME4, LPCAT3, TIPE1, CCDC88B, ZMAT1, TPM4, MCM5, NAA15, TPD52L2, CEMIP, PDK4, TM9SF2, THRA, PLOD2, LPP, CTDSP2, TRAM1, C7, SLC22A23, SRPX, CDC42EP4, MAFF, S100A2, TRIM33, KCNE4, AP1M2, CD44, NEDD4, CYP19A1, CEP192, BIN1, FAABTP, FRAT1, MICAL2, FAM111A, SUOX, AGPAT1, CDH2, ENOX2, DPYSL2, ARRB1, APOBEC3C, PRMT2IP, IL13RA1, PRIM2, MAP1A, SYDE1, YWHAH, RPL18A, ARHGAP1, TPM2, SMCR8, ANPEP, TBC1D2, KRT34, IRAG1, FOSL1, NAP1L1, RIN2, PCBD1, IP6K2, SLC7A8, NCOA3, BMERB1, PARP9, CAMKK1, PPARA, CAPN5, ARHGAP26, MED13L, TMEM209, NT5C2, ARHGAP22, RIPOR1, FZD6, CNIH3, CLDN2, HMGA1, FADS3, PDGFB, BAG2, MGP, DAB2, UGCG, CLCN3, USP10, DMD, BCL9, TLE3, ATP1A1, ITGA2, BUB3, TBC1D1, IPO5, ANK3, FBXL20, MMAB, DIAPH3, PCOLCE, GPR176, PTPRB, HELLS, HBP1, PLXND1, SLC43A2, CLDN1, MASTL, TNFAIP6, CLMP, KPNA6, MALT1, FABP3, CEMIP2, C1orf198, HLA-DRA, FSTL1, CCBE1, FRMD6, PALMD, ITFG1, MTCL1, RFC3, FAT3, OXTR, BARD1, FANCA, EFL1, LRRN1, HSPB7, C15orf40, SESN3, UBE2L6, ABCE1, ANKRD6, ELOVL5, TMEM123, MILR1, TAPBP, HDAC5, GADD45B, SAMD4A, ARRDC3, POLR1E, ACTN4, GLI1, EPB41L1, FCGRT, UGDH, CHAF1B, FBXL19, PIERCE1, SH3RF2, CCND1, KIF5B, CAST, SAPCD2, SATB1, USP5, SEMA6B, KIF23, KIFC3, UNC13D, PRKAG2, DLGAP4, KLF2, DDAH1, CFI, SYNCRIP, EPAS1, ELP1, BAHCC1, CD2AP, KIFAP3, PDLIM7, SMC6, JUNB, GBE1, KLF10, GALNT3, TGM2, ZNF655, RPS6KA2, IKZF4, HES1, PHF21A, POLR2A, GREM1, ZYX, LMO7, SELENOW, KRT7, PLXNA2, KRT80, GALNT1, DDIT4, PSAP, ITGB8, KRT86, CEP170, TPD52L1, ITGB5, EBPL, SLC2A12, CAMK2N1, PXDN, GASK1B, SERINC5, WWC1, PPM1H, IPO7, ARID5B, LDB3, ARL4A, LMOD1, GULP1, DLGAP5, XRCC2, CRTAP, NRBP1, CDCA4, GIT2, URB1, ARHGAP29, NGF, WTIP, IGFBP3, NRXN3, CAV2, SF3A1, SHROOM3, CSF1R, ZNF740, ACADM, GLT8D2, FMN2, GIGYF1, LLGL1, PCDH18, ADAM10, SMAD3, PRDX6, SLC38A4, LGALS3BP, RBPJ, NCAM1, ACSL4, MXD4, HDAC7, PRR16, NINJ1, ACTB, GNB4, HMGCR, TPST2, BEND6, CD74, TSPAN17, VPS13A, GTF2F1, PCNA, PLEKHA4, PLAU, CRYAB, ATRAID, OPA1, CLGN, TOB2, TNFRSF11A, TM4SF1, MYL12B, HMCN1, PODXL, GADD45A, OGFRL1, COTL1, TFDP2, PRKACA, PALM2AKAP2, KLC4, CMIP, PRICKLE1, SEMA4B, TTC32, PLEKHA2, SH2D4A, KNOP1, STARD4, SNCAIP, WNT5B, ADRA1D, RBMS3, CCN1, CTBP2, SNX9, NABP1, PPP3R1, WDR1, AUTS2, WHRN, PLK2, ARAP2, MATN2, AMOTL2, UGP2, CREB3L2, UBE2E2, KRT18, PORCN, CNN2, PGRMC2, ADAMTS1, TRAM2, GSE1, SRSF1, FGF2, PLCB4, TGFBI, MAOB, OSBPL1A, PTGR1, HFE, STC2, ARPC5, ZMYM3, DUSP3, UBFD1, RAP2B, TSPYL4, SLC15A4, STK38, HTR7, RIF1, TMEM229B, RIMS1, LUZP2, TFPI, PGPEP1, ABLIM3, ABRAXAS1, S100A4, ATP2C1, ST6GALNAC5, KCNB1, GATA4, CTNNAL1, MATCAP1, F3, VPS37B, LAPTM4A, ABCA1, POLL, RAB3B, SEMA6D, MVP, IRF2BPL, SHOC2, STAR, ITGA4, MGAT5, SLC1A4, SMURF2, MINAR1, PKP2, MBD4, FIGNL1, IRS1, IFITM1, GNA13, AKT3, PRAG1, KCTD20, OXSR1, ZNF227, NTN4, CHD6, WIPF3, PFKP, MGARP, PSD3, MSN, AKNA, HMGCS1, ACAT2, BLVRB, IPO13, ARHGAP20, SASH1, SUPT16H, S100A13, KCNQ5, TIMP1, NLGN2, PDE4D, JPT2, EXOC5, NREP, FST, RAD18, PAK3, COL3A1, PLEKHG4, MYC, PECAM1, CALHM2, ACSS1, RGS5, ADAMTS15, LBH, CASZ1, NHSL3, QARS1, MYOF, ID3, CCDC86, SLC9A1, KLF6, RMI1, RASD2, RAB27B, APOOL, DUSP4, MEX3B, TOB1, CPPED1, APLN, DAAM2, MAST2, PKD2, DPM3, NOLC1, SH3PXD2A, CCN3, LDB2, BHLHE41, CHML, AGK, GFRA1, IFI44L, FIGN, PAICS, TSHZ1, CDCA7L, BIRC5, VEGFC, KHDRBS3, SLC43A3, BNIP3, WNT5A, PLS3, MTMR2, GRAMD2B, TLCD3A, RFTN1, HHIPL1, S100A6, OSBPL10, SLC2A3, SH3BGRL, MFSD2A, KPNB1, MAP2K6, NADK2, TFEB, LIMS1, DPYSL3, GOLM1, SCAMP3, HK2, SEMA7A, S100A3, IL32, GPT2, SPTLC3, PICALM, ZNF462, AZIN1, TP53BP1, COL12A1, BDNF, TENT5A, DDR1, NDST3, DTWD2, MIMS1, ARL4C, KCNG1, KCNC4, TMEM179B, MBNL3, KLHL23, NTRK3, INSIG1, GALNT14, MYL12A, SLC7A11, AK4, GIMAP2, FAM3C, CEP41, BCL3, PAPPA, ASPH, YARS1, DOCK9, SPMIP1, VEZT, BTD, CALD1, PSG5, HACD1, RBMS2, MANBA, SLIT2, TMEM97, LOX, FOXL2NB, PIGP, RAC2, PGK1, IRF2, PAPSS2, CYB561D1, E2F1, COX8A, HSPA8, TNFSF10, AGFG1, EMP3, ACSS3, DEK, RFLNB, AGO2, NUAK1, TMEM255B, SELPLG, COL6A3, FLNA, VKORC1L1, UBR7, ZSCAN30, HTR1D, NBR1, UTRN, RNF138, CREB5, ZNF688, STIM2, FOXD1, AKR1B10, C1RL, TNFRSF11B, CYTH3, SMOX, SLC25A4, VAPA, PARP14, LSS, DCK, TPM1, NXN, TMT1A, MNT, EIF3L, IGFBP5, SMIM14, NANOS1, SLC25A40, FDFT1, SMAD6, WSB2, NCALD, CBX5, LNPK, FARP1, CRISPLD2, BTN3A1, VWA5A, POLE, PCLO, MLEC, PPL, PRUNE2, KIAA0930, ODC1, SCN9A, PHACTR2, C1QTNF6, GRIK2, RSU1, EXO1, MTHFD2, COL21A1, GJC1, FZD1, KCNK3, FLOT1, IRF7, CPT1A, SUSD5, BRCA2, PVR, MBOAT2, CHST2, PIK3R3, ANAPC11, CNN3, KNTC1, ECE1, GLA, LRRC2, ITGAV, GEM, RAB32, GLRX, HMOX2, SREBF1, ATP8B1, GAS6, KIRREL3, ST3GAL4, ST3GAL6, NOP53, UBA2, HIPK2, GARS1, HDAC9, COL8A1, CSPG4, NEK7, TSC22D2, RIN3, STXBP6, FRS2, SERPINA5, DSP, PCBD2, JPH2, COL18A1, MARVELD2, ABL2, MCM2, PDGFA, ACO1, CCSER2, KIF20A, MCC, GOLGA4, CDC6, SLC20A2, SLC12A4, KRT19, ISCU, ZFP36L1, FAM117B, TGFB2, POR, CYFIP2, DCBLD2, ZNHIT6, FOXN2, KCNH1, LASP1, ACTG1, LGALS3, PAIP2, CCNB2, FMNL2, MTUS1, TPD52, CCDC15, HSPD1, PAG1, RAP1B, EPSTI1, NKX3-1, DPAGT1, LHFPL6, ARHGEF6, DALRD3, ZBTB18, RIC1, DACT1, TMOD1, TPST1, DOCK5, JADE2, CCNE2, LAMA4, NIPSNAP3A, UTP25, ZKSCAN1, CTSA, DKK1, XPR1, DNAJB4, SNX21, PPP1R13L, DLGAP1, SPDL1, PDIA5, ZNF436, TMEM47, ABHD17C, CES2, CYP2U1, DDIT4L, DEXI, RBBP8, NDUFAF7, OSTM1, DMBT1, SLC2A1, TECR, ZNF703, DUSP1, NQO1, HYCC1, STEAP3, TARBP2, SDF4, SEMA3D, SUCNR1, FAT1, SDC4, TAGLN, ANXA5, WDR43, COL17A1, AOPEP, ABCB9, VGLL3, ALDH2, COL27A1, ANKRD1, DONSON, POSTN, GSR, GLRB, KAZALD1, PDK1, BTAF1, C6orf89, GALNT2, KIF13B, PRNP, METTL26, SPRY1, SLC44A2, KCNAB2, ATP6V0A2, CCDC102B, DHCR7, SCNN1A, H2AC6, RERE, HLA-DRB1, FRMD4A, MBOAT7, TLL1, TGFB1, PLK4, KLF11, ADRB2, SERPINE1, FUT8, HACD2, VIT, ADAMTSL1, GNL1, NR1D1, MSRB3, ADGRG1, YTHDF3, SLC44A1, SC5D, DNA2, EML1, CSRP2, LRRTM2, CYB5B, NID2, FHL2, ANXA3, CXXC4, PLCD4, ZNF510, RGMB, SDCBP, GRAMD1B, GARRE1, ID4, TMEM158, PXDC1, CD274, CENPU, DIXDC1, POLK, SORT1, GPS2, PTGER3, ANLN, RLIG1, SCARF2, TUFT1, ILK, PPP1R12A, LRRC8A, TNFRSF1A, C12orf75, PPFIA4, LARS1, MCM6, TNFRSF21, INO80C, PDE4B, DIRAS3, CEBPD, TNIK, FRY, SSTR1, MELK, PTPRS, XPO6, UBASH3B, SRGAP3, SLC4A7, SLC20A1, EHD1, CMKLR2, TNS1, HUWE1, ZNF589, TMEM50A, CTSL, PARP4, NMT2, CDV3, MMS22L, PNPLA6, ERBIN, CEBPB, ROBO1, PARVA, RTL9, KIF2A, RAB31, SNX24, WWP1, B4GALT5, ZNF148, BRD3, CLIP4, DAP, ANTXR1, CASP2, PEAR1, CENPK, SPARC, TSPAN8, SGK1, CDCA7, PSAT1, MARF1, MEF2A, PDGFC, WDR75, FGF5, MAVS, FAM53B, CPEB4, ARNT2, PIH1D1, TTF2, MYH9, SLC14A1, CTPS1, WLS, BCL6, PRKAA1, SLC7A1, CNST, HIF1AN, RBM24, NCR3LG1, MDGA1, COL14A1, CEP78, NNMT, B3GNT2, SOCS4, EZR, PDCD6IP, OAS2, L3MBTL3, RNF11, KCNK12, DSTN, CTDNEP1, PPP1R15A, EMP1, DOCK2, NOSIP, WDR5B, IQGAP2, SDC3, HUNK, CHAC1, MAPK8, BLTP3A, POMGNT2, ETS1, ALDH1B1, PEA15, MYO1E, FCMR, FANCL, CAP2, ARHGAP23, SLC3A2, MMP14, RRM1, TRIM24, TMOD2, PHLDB2, KBTBD11, CORO1C, OPHN1, TGFBR2, HLA-E, CCNB1, ZSWIM5, CBLL1, CYCS, MMP16, CRYBG1, TXNDC15, RC3H2, COBLL1, GPC6, POLR1G, ZSWIM1, FLNB, HPS5, S100A16, BTF3L4, IFT57, CAVIN2, RHOU, SPP1, CALB2, CISD2, CACNA2D3, RERG, MADD, PIK3CG, PDE7B, SGMS2, TCF7L2, GRIP1, C2orf69, CIITA, ASAP3, DHCR24, LIPC, IARS1, HEG1, FAM111B, TAF8, PIK3C2B, PLBD2, ACTA2, ZNF385D

Column: JEV2-14-e70119-s002.xlsx-Supplementary_Table_11-Unnamed_1
Genes (45): ANLN, DIXDC1, ABHD17C, CPA4, PKD2, FOSL1, CBX5, LDLR, PEA15, ITGB3, ZBTB10, RGMB, POLQ, CFL2, FRS2, CDCA4, NABP1, TMEM154, UTRN, DICER1, PSAT1, FGF2, FARP1, RAB11FIP1, RRM2, THBS1, AKT3, PDGFB, C2orf69, NAP1L1, TLL1, CDK6, TSC22D2, CCND1, UHMK1, ACSL4, BACH1, BCAT1, PODXL, ABL2, SCD, ITGB8, CDV3, FIGN, NFIB
